Paper: PMC9606290
Source: Rummagene, which extracts columns of genes from supplementary tables. Genes are given as human symbols even where the study used another organism, and not in the table's order.

Column: 41598_2022_Article_22914.nxml--Gene_symbol
Caption: of the 20 target genes detected using the DME panel was 433 (Supplementary Fig. S**1**)  List of the genetic variants recognized as clinically significant genes in the Japanese populationABCG2CYP1A2CYP2A6CYP2B6CYP2C9CYP2C19CYP2D6CYP2E1CYP3A4CYP3A5CDACOMTDPYDNAT2TPMTUGT1A1ADH1BALDH2MTHFRMTRR
Genes (20): COMT CYP2C19 NAT2 CYP1A2 CYP2B6 CYP2C9 TPMT CYP3A4 MTHFR CDA CYP3A5 UGT1A1 ADH1B ABCG2 DPYD CYP2D6 CYP2E1 ALDH2 MTRR CYP2A6
